Paper: PMC11930589
Gene lists read by software from the paper's tables and supplementary files (Rummagene). Names were converted to human gene symbols, whatever the organism studied; row order is not kept.

Column: mmc1.xlsx-Table_S1-Genes_related_to_the_cancer_cell_subpopulation
Genes (1336): AAK1, ABCA1, ABHD12, ABI1, ABI3, ABL2, ABRACL, ACADVL, ACAP2, ACP1, ACSL3, ACTB, ACTG1, ADAM17, ADAM28, ADAM8, ADAM9, ADAR, ADI1, ADPGK, AGTRAP, AHNAK, AIF1, AIMP1, AKAP13, AKR1A1, AKR1B1, ALCAM, ALKBH7, ALOX5AP, ANAPC11, ANAPC16, ANKRD10, ANKRD11, ANKRD12, ANP32A, ANP32B, ANXA2, ANXA7, AP1S2, AP2S1, AP3S1, APEX1, APH1A, APOC1, APOC2, APOE, APP, APRT, ARF1, ARF3, ARF5, ARF6, ARHGAP18, ARHGAP24, ARHGAP30, ARHGDIB, ARID1A, ARID1B, ARID5B, ARL2, ARL6IP1, ARL6IP4, ARL6IP5, ARLN, ARPC1B, ARPC2, ARPC3, ARPC4, ARPC5, ARRDC3, ATF4, ATF6B, ATG12, ATM, ATOX1, ATP1B3, ATP2A2, ATP5F1A, ATP5F1C, ATP5F1D, ATP5F1E, ATP5IF1, ATP5MC1, ATP5MC2, ATP5MC3, ATP5ME, ATP5MG, ATP5MJ, ATP5MK, ATP5PB, ATP5PD, ATP5PF, ATP5PO, ATP6AP1, ATP6AP2, ATP6V0B, ATP6V0C, ATP6V0D1, ATP6V0E1, ATP6V1E1, ATP6V1F, ATP6V1G1, ATRAID, ATRX, AURKAIP1, AXL, B2M, BACC1, BAX, BAZ1A, BAZ1B, BAZ2B, BBLN, BCAP31, BCAT1, BCKDK, BCL2A1, BCLAF1, BEX3, BID, BIN1, BLOC1S1, BLOC1S2, BLOC1S6, BLVRB, BPTF, BRD2, BRD4, BRI3, BRK1, BST2, BTF3, BTF3L4, C12orf57, C18orf32, C1D, C1QA, C1QB, C1QBP, C1QC, C1orf162, C1orf54, C1orf56, C2, C3AR1, CACUL1, CACYBP, CADM1, CALHM6, CALM1, CALM2, CALM3, CALR, CAMLG, CAP1, CAPG, CAPNS1, CAPZA1, CAPZA2, CAPZB, CARD16, CARD8, CASP4, CAT, CBR1, CBX3, CCDC107, CCDC12, CCDC124, CCDC85B, CCDC88A, CCL3, CCL3L1, CCL4, CCL4L2, CCND1, CCNH, CCNI, CCT2, CCT6A, CD14, CD151, CD164, CD300A, CD302, CD37, CD4, CD53, CD59, CD63, CD68, CD74, CD81, CD86, CD9, CD93, CDC26, CDC42, CDKN1A, CDKN2A, CEBPB, CELF1, CELF2, CENPX, CEP170, CEP350, CFD, CFL1, CFLAR, CH25H, CHCHD1, CHCHD10, CHCHD5, CHCHD7, CHD1, CHD2, CHLSN, CHMP2A, CHMP4B, CHURC1, CIAO2A, CIAO2B, CIB1, CISD2, CISD3, CKB, CKLF, CLEC2B, CLEC7A, CLIC1, CLK1, CLN8, CLNS1A, CLTA, CLTB, CLU, CMTM3, CMTM7, CNIH1, CNPY3, COA3, COMMD6, COMMD7, COMMD9, COMT, COPA, COPE, COPS9, COPZ1, CORO1A, CORO1B, COTL1, COX14, COX16, COX17, COX4I1, COX5A, COX5B, COX6A1, COX6B1, COX6C, COX7A2, COX7A2L, COX7B, COX7C, COX8A, COXFA4, CPVL, CREBL2, CREBRF, CREG1, CREM, CRIP1, CSF2RA, CSF3R, CSNK1A1, CSNK1D, CSNK2B, CST3, CSTA, CSTB, CTDSP1, CTNNB1, CTNND1, CTSA, CTSB, CTSC, CTSD, CTSH, CTSL, CTSS, CTSZ, CUTA, CUX1, CXADR, CXCL16, CYB5R3, CYBA, CYBB, CYBC1, CYC1, CYCS, CYRIB, DAB2, DAD1, DARS1, DBNDD2, DCTN2, DCXR, DDAH2, DDOST, DDRGK1, DDT, DDX17, DDX18, DDX24, DDX39B, DDX3X, DDX46, DDX5, DDX6, DECR1, DEGS1, DENND3, DHRS3, DHRS7, DICER1, DNAJA1, DNAJC15, DNAJC3, DNASE2, DNPH1, DOCK10, DOCK4, DOCK8, DPY30, DRAM2, DRAP1, DSTN, DUSP2, DUSP23, DUSP6, DYNC1H1, DYNC1I2, DYNLRB1, DYNLT1, DYNLT3, ECH1, ECHS1, EDF1, EEF1A1, EEF1B2, EEF1D, EEF1G, EGR1, EIF1, EIF1AX, EIF2A, EIF2S2, EIF3D, EIF3E, EIF3F, EIF3G, EIF3H, EIF3K, EIF3L, EIF4A2, EIF4A3, EIF4EBP1, EIF5, EIF6, ELMO1, ELOB, ELOC, EMB, EMC6, EMP3, ENG, ENO1, ENTPD1, EPC1, EPS8, ERH, ERICH1, ERLEC1, ERO1A, ERP29, ESD, ETFB, ETNK1, ETV5, EVI2A, EVI2B, EWSR1, F13A1, FAAP20, FABP5, FAM107B, FAM174C, FAU, FCER1G, FCGR1A, FCGR3A, FCGRT, FDX1, FGD4, FIBP, FIS1, FKBP1A, FKBP3, FKBP5, FNBP1, FOSB, FOXN3, FOXO3, FOXP1, FPR1, FRMD4A, FRMD4B, FSCN1, FTH1, FTL, FUOM, FUS, FXYD5, G0S2, G3BP1, GAA, GABARAP, GABARAPL1, GABARAPL2, GADD45B, GADD45GIP1, GAL3ST4, GAPDH, GBP2, GCA, GCC2, GCHFR, GDI2, GET3, GGA1, GGNBP2, GHITM, GIMAP4, GLDN, GLIPR1, GLRX, GMFG, GNAI2, GNAI3, GNAQ, GNAS, GNG10, GNG5, GOLIM4, GPATCH2L, GPR137B, GPR183, GPR34, GPR65, GPRIN3, GPSM3, GPX4, GRB2, GRHPR, GRN, GSN, GSTK1, GSTO1, GSTP1, GTF2H5, GTF2I, GTF3A, GTF3C6, GUK1, GYPC, H1-10, H2AJ, H2AZ2, H3-3A, H4C3, HADHA, HADHB, HAVCR2, HCST, HDLBP, HELZ, HIF1A, HIGD2A, HIKESHI, HLA-A, HLA-B, HLA-C, HLA-DMA, HLA-DMB, HLA-DPA1, HLA-DPB1, HLA-DQA1, HLA-DQB1, HLA-DRA, HLA-DRB1, HLA-E, HMGA1, HMGB2, HMOX1, HNMT, HNRNPA1, HNRNPA2B1, HNRNPD, HNRNPDL, HNRNPH1, HNRNPH3, HSBP1, HSD17B11, HSP90AA1, HSP90AB1, HSPA8, HSPA9, HTRA1, IBSP, IDH3G, IER3, IER5, IFI27, IFI27L2, IFI30, IFI6, IFITM2, IFITM3, IFNAR1, IFT25, IGFLR1, IGSF6, IKZF1, IL1B, IL6ST, ILF3, ILK, INPP5D, IRS2, ISCU, ISG15, IST1, ITGA4, ITGAE, ITGB1, ITGB1BP1, ITGB2, ITM2B, ITPR2, ITSN2, IVNS1ABP, JMJD1C, JOSD2, JUNB, KDELR1, KDELR2, KDM5A, KDM6B, KGD4, KLF2, KLF9, KMT2E, KPNB1, KRT10, KRTCAP2, LAIR1, LAMP1, LAMTOR1, LAMTOR2, LAMTOR4, LAP3, LAPTM4A, LAPTM5, LAT2, LDHA, LDHB, LEPROTL1, LGALS1, LGALS3, LGALS3BP, LGALS9, LGMN, LIMS1, LIPA, LITAF, LPAR6, LPP, LRPAP1, LRRC25, LSM10, LSM2, LSM5, LSM7, LSM8, LSP1, LST1, LTAP1, LTC4S, LUC7L3, LY6E, LY86, LY96, LYZ, MACF1, MACROH2A1, MAF, MAF1, MAP1LC3B, MAP3K2, MARCKS, MAT2A, MBD4, MBP, MCL1, MCRIP1, MCRIP2, MCTS1, MCUB, MDH1, MDM2, MDM4, MEA1, MED4, MEF2A, MEF2C, MGST2, MGST3, MICOS10, MICOS13, MIDN, MIEN1, MIF, MIS18BP1, MKNK1, MLXIP, MMADHC, MMP2, MNDA, MORF4L1, MORF4L2, MPC1, MPC2, MPHOSPH8, MPP1, MRPL12, MRPL14, MRPL18, MRPL20, MRPL23, MRPL27, MRPL33, MRPL34, MRPL43, MRPL52, MRPL54, MRPL57, MRPS12, MRPS33, MRPS34, MS4A4A, MS4A6A, MS4A7, MSI2, MSN, MSR1, MSRB2, MT-ATP6, MT-CO1, MT-CO2, MT-CO3, MT-CYB, MT-ND1, MT-ND2, MT-ND3, MT-ND4, MT1E, MT1F, MT1G, MT1X, MT2A, MT3, MTDH, MTIF3, MTSS1, MYCBP2, MYDGF, MYH9, MYL12A, MYL12B, MYL6, MYLIP, MYO1F, MYO9B, N4BP2L2, NAA10, NAA38, NABP1, NACA, NAIP, NANS, NASP, NBDY, NCF2, NCKAP1L, NCOA4, NCOR1, NCOR2, NDUFA1, NDUFA11, NDUFA13, NDUFA2, NDUFA3, NDUFA6, NDUFA8, NDUFAF3, NDUFB10, NDUFB11, NDUFB2, NDUFB3, NDUFB7, NDUFB8, NDUFB9, NDUFC2, NDUFS7, NDUFV3, NECTIN2, NEDD8, NEMF, NFE2L2, NFIA, NFIC, NFKBIA, NHP2, NICOL1, NINJ1, NIPBL, NLRP3, NME2, NOL7, NOP10, NOP53, NOP56, NOSIP, NPC2, NPL, NPM1, NR3C1, NR4A1, NRDC, NSRP1, NUCB1, NUCLEOLIN, NUDT3, NUDT5, NUFIP2, NUMB, NUP214, NUPR1, NUTF2, OAZ1, OLFML3, ORMDL2, OS9, OST4, OSTC, OSTF1, OTULINL, OXA1L, PABPC1, PABPC4, PABPN1, PAG1, PAK1, PARK7, PARP1, PARP14, PCBD1, PCMT1, PDCD10, PDCD6IP, PDIA3, PDIA4, PDIA6, PDK4, PDPN, PEPD, PER1, PET100, PFDN4, PFDN5, PFKL, PFN1, PGAM1, PGK1, PGLS, PHB2, PHF3, PHIP, PIAS1, PILRA, PJA2, PKIB, PLAUR, PLEC, PLEK, PLEKHA2, PLIN2, PLK3, PLP2, PLTP, PLXND1, PMVK, PNISR, PNRC2, POLD4, POLR1D, POLR2E, POLR2F, POLR2J3, POLR2K, POLR2L, POMP, PPA1, PPCS, PPDPF, PPIB, PPIG, PPM1G, PPP1CA, PPP1R18, PPT1, PRDX1, PRDX3, PRDX4, PRDX5, PRELID1, PREX1, PRKAG2, PRMT2, PRP4K, PRPF38B, PRPF40A, PRR13, PRRC2C, PSAP, PSENEN, PSIP1, PSMA3, PSMA4, PSMA5, PSMA6, PSMA7, PSMB1, PSMB10, PSMB3, PSMB5, PSMB6, PSMB8, PSMB9, PSMC2, PSMD4, PSMD7, PSMD8, PSMD9, PSME1, PSME2, PSMG2, PTBP1, PTEN, PTGS1, PTMA, PTPN1, PTPN2, PTPRA, PTPRE, PTTG1IP, PUM1, PYCARD, PYURF, RAB10, RAB13, RAB1A, RAB2A, RAB31, RAB34, RAB5C, RAB6A, RAB8A, RABAC1, RAC1, RAC2, RACK1, RAD23A, RALY, RANBP1, RANBP2, RAP1A, RAP1B, RAP2B, RAPGEF1, RB1, RBBP4, RBM25, RBM3, RBMX, RBPJ, RBX1, RDX, REEP5, RER1, RESF1, REV3L, REX1BD, RGCC, RGS10, RGS19, RHBDF2, RHEB, RHOA, RHOC, RHOG, RILPL2, RNASE1, RNASE6, RNASEH2C, RNASEK, RNASET2, RNF13, RNF130, RNF145, RNF181, RNF213, RNF7, RNMT, RNPS1, ROCK1, ROMO1, RPL10, RPL10A, RPL11, RPL12, RPL13, RPL13A, RPL14, RPL15, RPL17, RPL18, RPL18A, RPL19, RPL21, RPL22, RPL22L1, RPL23, RPL23A, RPL24, RPL26, RPL27, RPL27A, RPL28, RPL29, RPL3, RPL30, RPL31, RPL32, RPL34, RPL35, RPL35A, RPL36, RPL36A, RPL36AL, RPL37, RPL37A, RPL38, RPL39, RPL4, RPL41, RPL5, RPL6, RPL7, RPL7A, RPL8, RPL9, RPLP0, RPLP1, RPLP2, RPS10, RPS11, RPS12, RPS13, RPS14, RPS15, RPS15A, RPS16, RPS17, RPS18, RPS19, RPS19BP1, RPS2, RPS20, RPS21, RPS23, RPS24, RPS25, RPS26, RPS27, RPS27A, RPS28, RPS29, RPS3, RPS3A, RPS4X, RPS5, RPS6, RPS7, RPS8, RPS9, RPSA, RRBP1, RSL24D1, RSRC2, RTF1, RTF2, RTRAF, RUNX1, RWDD1, S100A10, S100A11, S100A4, S100A6, S100A8, S100A9, SAP18, SAR1A, SAT2, SCAF11, SCAMP2, SCAND1, SCD, SCP2, SDCBP, SDCCAG8, SDF2L1, SDHB, SDHC, SDHD, SEC11A, SEC14L1, SEC61B, SELENOF, SELENOH, SELENOP, SELENOS, SELENOT, SELENOW, SEPTIN7, SERBP1, SERF2, SERP1, SERPINA1, SERPINB1, SERPINF1, SETX, SF3B1, SF3B5, SF3B6, SFT2D1, SFT2D2, SGK3, SH3BGRL, SH3BGRL3, SH3GLB1, SH3KBP1, SIVA1, SKIL, SLA, SLC11A1, SLC16A3, SLC1A3, SLC25A11, SLC25A24, SLC25A3, SLC25A37, SLC25A39, SLC25A5, SLC25A6, SLC29A1, SLC2A3, SLC2A5, SLC31A2, SLC38A2, SLC4A7, SLC7A7, SLIRP, SLTM, SMARCA2, SMARCA5, SMDT1, SMIM20, SMIM26, SMIM3, SMIM30, SMS, SNRPC, SNRPE, SNRPG, SNU13, SNX17, SNX2, SNX3, SNX6, SOCS3, SORL1, SP110, SPARCL1, SPCS3, SPG21, SPI1, SPINT2, SPP1, SQOR, SQSTM1, SREK1, SRGAP2B, SRGN, SRI, SRP14, SRP72, SRRM1, SRSF2, SRSF3, SRSF4, SRSF5, SSBP1, SSH2, SSNA1, SSR1, SSR2, SSR3, SSR4, ST13, STAT3, STK17B, STMN1, STOM, STX4, STX6, STX7, SUMO3, SUPT4H1, SURF1, SUSD6, SVBP, SWAP70, SYAP1, SYNGR2, TACC1, TAF1D, TAGLN2, TALDO1, TANK, TARDBP, TAX1BP1, TAX1BP3, TBCB, TBL1XR1, TCEAL4, TCEAL8, TCEAL9, TCF25, TCIRG1, TCOF1, TCP1, TFPT, TGFBI, TGFBR1, THOC7, TIAL1, TIMM10, TIMM13, TIMM8B, TLE5, TLN1, TLR2, TLR4, TMBIM1, TMBIM4, TMBIM6, TMED10, TMED9, TMEM107, TMEM123, TMEM126A, TMEM126B, TMEM134, TMEM147, TMEM14B, TMEM14C, TMEM160, TMEM165, TMEM167A, TMEM176B, TMEM179B, TMEM208, TMEM219, TMEM230, TMEM256, TMEM258, TMEM35B, TMEM50A, TMEM59, TMEM70, TMEM9B, TMIGD3, TMSB10, TMSB4X, TMT1A, TMX1, TNFSF13, TNFSF13B, TNRC6B, TOMM20, TOMM22, TOMM6, TOMM7, TPI1, TPM3, TPM4, TPP1, TPT1, TRA2B, TRAM1, TRAPPC1, TRAPPC2L, TRAPPC5, TREM1, TREM2, TRIM38, TRIR, TRMT112, TRPS1, TSC22D3, TSPAN14, TSPAN3, TSPAN4, TSPO, TTC14, TTC3, TTYH3, TUBA1A, TUBB, TUBGCP2, TUFM, TUT7, TWF2, TXN2, TXNDC12, TXNDC17, TYROBP, U2SURP, UBA52, UBAC2, UBE2F, UBE2K, UBE2L3, UBE2L6, UBE2V1, UBL3, UBXN1, UBXN4, UCP2, UFC1, UGP2, UHMK1, UPF2, UQCC2, UQCR10, UQCR11, UQCRB, UQCRC1, UQCRC2, UQCRFS1, USP15, USP16, USP53, USP8, USP9X, UXT, VAMP3, VAMP5, VAMP8, VCAN, VDAC2, VIM, VKORC1, VMA21, VMO1, VPS13C, VPS26A, VPS28, VPS29, VSIG4, VTI1B, WAC, WAPL, WASHC4, WDR1, WDR26, WDR83OS, WIPI2, WSB1, WTAP, XBP1, XRCC6, YBX1, YIPF3, YIPF4, YME1L1, YTHDC1, YWHAE, YWHAH, YWHAQ, ZBTB20, ZCRB1, ZDHHC12, ZEB2, ZFAND5, ZFHX3, ZMAT2, ZNF106, ZNF207, ZNF706, ZNHIT1, ZYX

Column: mmc1.xlsx-Table_S2-WCGNA_Yellow_module_genes
Genes (251): ABI3, ADAM28, ADPGK, AGTRAP, AIF1, ALOX5AP, ANXA2, APOC1, APOC2, ARHGAP18, ARHGAP30, ARHGDIB, ARPC1B, B2M, BCL2A1, BLVRB, BST2, C1QA, C1QB, C1QC, C1orf162, C1orf54, C2, C3AR1, CAPG, CARD16, CASP4, CD14, CD151, CD300A, CD302, CD37, CD4, CD53, CD59, CD68, CD74, CD86, CEBPB, CFD, CFLAR, CHCHD7, CLEC2B, CLEC7A, CLIC1, CMTM7, CORO1A, CPVL, CREG1, CSF2RA, CSF3R, CSTA, CTSA, CTSB, CTSC, CTSD, CTSH, CTSL, CTSS, CTSZ, CXCL16, CYBA, CYBB, DAB2, DENND3, DHRS3, DNASE2, DOCK8, DUSP23, DYNLT3, EMP3, ENG, ENTPD1, EVI2B, F13A1, FABP5, FCER1G, FCGR1A, FCGR3A, FCGRT, FPR1, FTL, FUOM, FXYD5, G0S2, GAL3ST4, GBP2, GIMAP4, GLIPR1, GLRX, GMFG, GPR183, GPR34, GPR65, GPRIN3, GPSM3, GRN, GSN, GYPC, H2AJ, HAVCR2, HCST, HLA-A, HLA-B, HLA-DMA, HLA-DMB, HLA-DPA1, HLA-DPB1, HLA-DRA, HLA-DRB1, HLA-E, HMOX1, IER3, IFI27, IFI30, IFI6, IFITM2, IFITM3, IGFLR1, IGSF6, IKZF1, INPP5D, ISG15, ITGB2, JUNB, LAIR1, LAMP1, LAP3, LAPTM5, LAT2, LGALS1, LGALS3, LGALS3BP, LGALS9, LGMN, LIPA, LITAF, LPAR6, LRRC25, LST1, LTC4S, LY86, LY96, LYZ, MAF, MGST2, MKNK1, MMP2, MNDA, MPP1, MS4A4A, MS4A6A, MS4A7, MSN, MSR1, MYH9, MYL12A, MYO1F, NABP1, NCF2, NCKAP1L, NINJ1, NLRP3, NPC2, NPL, NUPR1, OLFML3, OSTF1, PARP14, PDIA4, PDPN, PILRA, PLAUR, PLEK, PLIN2, PLK3, PLP2, PLTP, PLXND1, POLD4, PPCS, PSAP, PSMB8, PSMB9, PTBP1, PTGS1, PYCARD, RAB34, RAC2, RAP2B, RGS10, RGS19, RHBDF2, RHOG, RILPL2, RNASE1, RNASE6, RNASET2, RNF130, RRBP1, RUNX1, S100A10, S100A11, S100A4, S100A6, S100A8, S100A9, SCAMP2, SERPINA1, SERPINB1, SERPINF1, SH3BGRL3, SLA, SLC11A1, SLC16A3, SLC25A24, SLC2A5, SLC7A7, SOCS3, SP110, SPI1, SPP1, SQSTM1, SRGN, SWAP70, SYNGR2, TAGLN2, TCIRG1, TGFBI, TLN1, TLR2, TMBIM1, TMEM176B, TMSB4X, TNFSF13, TPM4, TREM1, TREM2, TRIM38, TSPAN4, TSPO, TYROBP, UCP2, VAMP3, VAMP5, VAMP8, VIM, VMO1, VSIG4, WDR1, ZDHHC12

Column: mmc1.xlsx-Table_S3-Differentially_expressed_genes
Genes (204): ABI3, AGTRAP, AIF1, ALOX5AP, ANXA2, APOC1, APOC2, ARHGAP30, ARHGDIB, ARPC1B, B2M, BCAT1, BCL2A1, BST2, C1QA, C1QB, C1QC, C1orf162, C1orf54, C2, C3AR1, CAPG, CARD16, CASP4, CBR1, CD14, CD151, CD300A, CD37, CD4, CD53, CD63, CD68, CD74, CD86, CD93, CEBPB, CFD, CLEC2B, CLEC7A, CLIC1, CMTM3, CMTM7, CPVL, CSF3R, CSTA, CTSB, CTSC, CTSD, CTSL, CTSS, CTSZ, CXCL16, CYBA, CYBB, DHRS3, DUSP23, DUSP6, EGR1, EMP3, ENG, F13A1, FABP5, FCER1G, FCGR1A, FCGR3A, FCGRT, FKBP5, FPR1, FTL, FUOM, FXYD5, G0S2, GADD45B, GBP2, GLIPR1, GLRX, GMFG, GNG5, GPR65, GPSM3, GRN, GYPC, H2AJ, HAVCR2, HCST, HLA-A, HLA-B, HLA-C, HLA-DMA, HLA-DMB, HLA-DPA1, HLA-DPB1, HLA-DQA1, HLA-DQB1, HLA-DRA, HLA-DRB1, HLA-E, HMOX1, IBSP, IER3, IFI30, IFI6, IFITM2, IFITM3, IGFLR1, ISG15, ITGB1, ITGB2, JUNB, LAIR1, LAPTM5, LAT2, LDHA, LGALS1, LGALS3, LGALS3BP, LGALS9, LPAR6, LRRC25, LST1, LY86, LY96, LYZ, MGST2, MMP2, MS4A4A, MS4A6A, MS4A7, MSN, MSR1, MT1E, MT2A, MYL12A, MYO1F, NCF2, NCKAP1L, NPC2, NUPR1, OLFML3, PDIA4, PDPN, PKIB, PLAUR, PLEK, PLIN2, PLK3, PLP2, PLTP, PLXND1, PSMB8, PSMB9, PTGS1, PYCARD, RAB13, RAB34, RAC2, RHBDF2, RHOC, RNASE6, RNASET2, RUNX1, S100A10, S100A11, S100A4, S100A6, S100A8, S100A9, SCD, SERPINA1, SERPINB1, SERPINF1, SH3BGRL3, SLA, SLC11A1, SLC16A3, SLC2A5, SLC7A7, SOCS3, SPI1, SPP1, SRGN, SYNGR2, TAGLN2, TCIRG1, TGFBI, TLR2, TMBIM1, TMEM176B, TMSB10, TMSB4X, TNFSF13B, TREM1, TREM2, TSPO, TYROBP, UCP2, VAMP5, VAMP8, VIM, VMO1, VSIG4, ZDHHC12, ZYX
